Gene lists read by software from the paper's tables and supplementary files (Rummagene). Names were converted to human gene symbols, whatever the organism studied; row order is not kept.

Genes (9): SLC9A1 SLC9A2 SLC9A3 SLC9A4 SLC9A5 SLC9A6 SLC9A7 SLC9A8 SLC9A9
Column: JBB2010-238080.nxml--Unnamed_0
Caption: To date, 9 mammalian Na+/H+ exchangers have been identified at molecular level (**Table 1**)  Expression of Na+/H+ exchangers in the gastrointestinal tractNHE1NHE2NHE3NHE4NHE5NHE6NHE7NHE8NHE9

Paper: PMC2789519
